Paper: PMC8440935
Gene lists read by software from the paper's tables and supplementary files (Rummagene). Names were converted to human gene symbols, whatever the organism studied; row order is not kept.

Column: DataSheet2.xlsx-S03-Unnamed_6
Caption: Click here for additional data file
Genes (647): NCOA5 ABI2 KRIT1 FOXO4 RPL5 NGFR PTCH1 RBM38 STAT5A PRKCB IL17A PIN1 BANP GADD45GIP1 PEG3 ZC3H10 RBL1 DUSP26 VSNL1 NUMB EMP1 CCNDBP1 CEACAM1 SERPINI2 AHNAK SRGAP3 VEZT DFFA RANBP9 FADD RASAL2 FANCG KDM3A CNN1 PLA2R1 E2F3 ZBTB18 BMF GBP1 TMPRSS6 EDA2R FRS3 NR1I2 MDC1 BNIP3L IQGAP2 PTPRT EIF3F MTAP PHC3 EPHA3 RNASEL POU6F2 NUPR1 MARVELD1 GPC5 ADAMTS18 SALL2 WFDC1 HIRA STARD13 RHOA SPARC BRINP1 PPP1CA PHACTR4 PTPRC BRD7 HTRA3 UHRF2 PTGDR ZNF366 IKZF3 IRF8 EDNRB IKZF2 PCDH17 DPH1 STRADA SAFB2 GLI1 SPRY2 SDHD LIFR PLCD1 MAP3K8 CNOT3 TRIM24 GLS2 CD82 MST1 ASS1 DCN LLGL1 BTG3 PDCD5 FBXO25 BRMS1 GANAB CLDN1 TRIM15 COPS2 CABLES1 CXCL14 BLNK SMYD4 HOMER2 STUB1 PKNOX1 RNASET2 HCAR2 CHEK1 AGTR1 S100A2 FOXD3 SOX11 IGFBP4 VIL1 FBXO32 EGLN1 CIC DOK3 TCHP CAT TRIM13 DENND2B TRIM31 CASP2 HPGD SDHA ADAMTS9 BICRA LAT2 BCL6B MIA CPNE7 ITGA5 GSK3B RASSF4 PPP2CA RASL10A XPO5 CCAR1 PTCH2 IGF1 CMTM5 PAFAH1B1 SHQ1 EPHB3 DIRAS1 TNFSF9 EPB41 ACVR1C DLG1 RNF111 TSG101 CCN2 IGFALS AHR CHUK GPRC5A GADD45G RPS6KA2 BLM PARP1 SYK UNC5C CXXC4 AMER1 AXIN2 SGMS1 RBM6 BEX2 LITAF CTDSPL TGFB1 PAX4 TRIT1 NIT2 GNAT1 HTRA1 EPAS1 GKN1 TSLP EPHB6 LEFTY1 CITED2 AIMP1 SP100 ISG15 PPP2CB EXTL3 UNC5D BRF1 NR4A3 SPRY4 PHLPP2 RBL2 PRDM11 BIK LEFTY2 AIM2 HIVEP3 BCL10 TNFRSF10A TP53INP1 ASCL1 IGFBPL1 BLID ALOX15B SMARCC1 GUCY2C SAFB WNT7A ARF1 PDSS2 FSTL1 SIRT4 DACT1 RBMX EEF1E1 DMD TRIM32 PRDM4 MINDY3 HOXB13 MAPK9 TXNIP CREM NEDD4L CADM4 SH2B3 ESRP1 EGR2 FXN CDH17 FOXL2 CDC73 EPHA1 APAF1 SEMA3F UNC5A USP12 NUAK1 WDR48 MAP3K4 ATF3 GABARAP PLA2G2A IRF5 DDX3X TOPORS NBN PRKCE MZB1 SCGB3A1 LATS1 LHX4 LGALS7 ANGPTL4 CBX5 PDX1 RASL10B LXN FAS ING2 JUP ITGB3 PLD1 IGF2R CXCR2 MCM9 CSRNP1 MST1R XRCC5 HLTF ZFHX3 CD44 DIDO1 RHOBTB2 HSP90B1 SH3GLB1 SAMD9L BMPR2 CTNND1 VDR RAB7A ZFP82 ERF GRIN2A NR2C2 NEDD4 MOB1A PPP3CC SCUBE2 TSC22D1 ROBO1 EED RUNX2 PTPA NRF1 DOK1 AIF1 NR4A1 KIF7 RIGI AFAP1L2 ZNF185 MIA2 UFL1 BHLHE41 ANP32A IGFBP5 PRKAA1 FBP1 TANK RNH1 ARMC10 PTPN13 SIRT6 GREM1 KLK6 PNN HSPD1 CDK6 MAT2A BASP1 THBD CXCL12 RPL11 KMT2C HIVEP1 SUZ12 MT2A GGNBP2 CBL FOXO6 DNAI7 PTPN6 NINJ1 EAF1 TPTE2 PAEP EZH1 TGM3 PRKAA2 FBXO31 SFRP2 POU2F3 PHOX2A DCUN1D3 PPP2R5C ITGA7 PPM1L GLIPR1 KAT5 RBM14 TBL2 SIRT3 TOM1L2 CREB3L1 EEF1A1 AKR1B1 PLAAT2 SIK1 CTNNA3 CDCP1 RNF180 HDAC1 MUS81 MT1M LRIG1 EXTL2 DLK1 GJA1 GTPBP4 CAMK2N1 TIPE2 NNAT PPARA CCDC154 PACRG USP33 NR0B2 FOXC1 EGLN3 CIZ1 MARCKS ZBTB7C IFI16 AIMP2 RTN4IP1 SKP2 AJAP1 CRIPTO AXIN1 TCF7L2 FOXA2 UIMC1 PHLDA3 TRIM62 RACK1 IRF4 CHST10 PLK2 PDLIM4 IGFBP7 ARHGEF12 EFNA5 PPP1R1B FBXL13 ARG1 HTRA2 YPEL3 PGRMC2 RECK G0S2 ZDHHC2 DNMT3A WNT11 PAX6 NOTCH2 IRAG2 SOX15 BIN1 ARL6IP5 CMTM3 EPHB2 TNFRSF18 PCDHGC3 PLK1 SCRIB TREX2 BMPR1A HACD4 RBBP8 DSP ITGB1 DNAJB4 PTPN12 DSC3 AHCYL1 CTNNBIP1 DUSP9 ECT2 PLCB3 PHLPP1 DDR2 PLK5 HNF4A DCLRE1A PLEKHO1 SELENBP1 PEA15 ZNF668 TGFBR3 CHFR VIM PLAAT3 SOX1 DPP4 NRCAM PTPN11 BMP10 GATA5 MNT ACHE GORAB ZFP36L2 CD4 DNMT3B DDB2 NRBP1 HRG SPARCL1 GSN IL24 RAB25 GATA4 RNF144A AMH SSBP2 DIABLO SKIL PYCARD PDGFRL CSF2 PRKCD MSMB DCDC2 THRA CYB5A DACH1 SUFU CDH5 RASL11A DAB2 DUSP5 VWA5A CNDP2 DNAJC11 RAD23B PLAAT4 SLX4 DNAJB1 IER3 LIMA1 NFATC2 HIPK2 ESRRB KRT19 MAP4K1 PAIP2 CREBBP FYRD1 BCL2L11 RPRM PFN1 IRF3 CTCFL E2F2 OSGIN1 TNFSF12 CSNK1A1 NPM1 ETV6 BTK SHISA3 EPHA2 RITA1 SDHB TNFRSF12A AZGP1 ONECUT1 MOB1B BBC3 TGFBR2 HBP1 ZYX CCAR2 RPA1 EAF2 OSCP1 PRICKLE1 ADAMTS8 NUP98 ERBB4 LMNTD1 SIRT1 ABCG2 E2F1 DNAJA3 PRODH PHB1 EI24 SPTBN1 ESR2 RBM4 IKZF1 NKX2-8 DOK2 ACY1 TSPAN13 KISS1 CDH13 LIN9 MAP2K4 RAD51C FLNA NEURL1 SIRT2 UNC5B ANAPC1 KDM6A RNF8 PARK7 PLA2G7 FLT3 RPL10 NSD3 GADD45A ATR IDH1 PCGF2 ZBTB16 TTC4 INPP4B TP53BP2 KDM5A DND1 ALDH1A2 TGFBI PBRM1 UVRAG TNFRSF10B CXCL10 MYH9 BMP2 COP1 FH BMP4 HECA PIWIL2 FZR1 TAT ST7 TTF1 TRIM35 MADD IL17RD CXXC5 MME UBIAD1 ATMIN PRDM5 CUX1 KLK10 CDK2 THBS1 GADD45B PLXNC1 SAA1 ANXA7 MBD4 STAT1 PYHIN1 MLH3 CTNNA2 WNK2 CLU CASP5 CUL1 MYBBP1A PIAS1 EXTL1 DMTF1 CUL2 PCDH8 NAPEPLD GSTT1 RASSF3 TAGLN SALL4 H2AX ITGAV ILK LRRC4

Column: DataSheet2.xlsx-S07-Table_S07_Transcriptional_expression_of_genes_controlling_DNA_methylation; DataSheet2.xlsx-S07-Unnamed_1; DataSheet2.xlsx-S07-Unnamed_2
Caption: Click here for additional data file
Genes (12): DNMT3B TET1 TET3 UHRF1 H3C4 DNMT1 H1-3 H2BC13 DNMT3A H2BC21 TET2 H2BC18

Column: DataSheet2.xlsx-S08-Table_S08_Transcriptional_expression_of_altered_interleukins; DataSheet2.xlsx-S08-Unnamed_1; DataSheet2.xlsx-S08-Unnamed_2
Caption: Click here for additional data file
Genes (14): IL2RB IL23R IL17D IL23A IL7R IL10RB IL19 IL17A IL17RC IL17B IL26 IL11RA IL5RA IL6

Column: DataSheet2.xlsx-S09-Table_S09_Transcriptional_expression_of_COX_gene_family; DataSheet2.xlsx-S09-Unnamed_1; DataSheet2.xlsx-S09-Unnamed_2
Caption: Click here for additional data file
Genes (23): COX20 COX6C COX8A COX15 COX18 COX11 COX7A2L COX7A1 COX7A2 COX4I2 COX17 COX6B1 COX10 COX14 COX4I1 COX19 COX7C COX16 COX5B COX6B2 COX6A1 COX7B COX5A
